Source: Rummagene, which extracts columns of genes from supplementary tables. Genes are given as human symbols even where the study used another organism, and not in the table's order.

Genes (6): JARID2, TET3, PIP4K2B, VPS13D, TSPAN11, ILF3
Column: 41598_2024_69382_MOESM7_ESM.xlsx-SupplTab3-Supplementary_Table_S3

Genes (6): MEF2C, KDM6A, TRAPPC8, ECHDC1, STX10, PTK2
Column: 41598_2024_69382_MOESM7_ESM.xlsx-SupplTab3-Fusions_that_were_detected_both_by_RNA-seq_and_WGS

Genes (27): FGFR2, PIM1, PMP22, PDGFRA, BUB3, RUNX2, CCND2, VEGFA, LSAMP, CDKN2B, CDKN2A, PRIM1, CCNE1, RECQL4, IGF1R, RB1, CDC5L, MET, FGFR1, APC, TP53, CCND3, WWOX, PTEN, MAPK7, MYC, AKT1
Column: 41598_2024_69382_MOESM14_ESM.pdf-0-Gene

Paper: PMC11350124
